Source: Rummagene, which extracts columns of genes from supplementary tables. Genes are given as human symbols even where the study used another organism, and not in the table's order.

Genes (60): MTTP CREB3L1 DRD2 MLXIPL PPP4C SLC39A8 GCKR CNTLN CADM2 EHBP1 CLN3 SYT14 GALNT7 SLC39A13 GABRA4 METAP1 SERPINA1 FBXL20 NF1 ADH4 RABGAP1L THSD7B PDE4B IGF2BP1 TCF4 RALGPS1 DHODH AUTS2 LRPPRC ARHGAP15 INPP4B ARID4A BAHCC1 ACSS3 ZFHX3 PLCH1 ERLIN1 TNRC6A DCLK2 CACNA1C SORL1 SEMA6D SLC4A8 TMPRSS5 RERGL UNC5B FUT2 TMX2 MAPT DPP6 SP8 ORC5 ARPC1A RUNX1T1 RASIP1 KLB FTO EMCN JCAD ADH1B
Column: 41398_2022_1983_MOESM2_ESM.xls-abc-Unnamed_2
Caption: Table S3 in the supplemental material

Genes (9): DPP6 ACSS3 SLC39A8 FTO GALNT7 ZFHX3 AUTS2 CADM2 CACNA1C
Column: 41398_2022_Article_1983.nxml--Gene
Caption: Table **2**  Top SNPs of main effect on different traits (ranked by P-value)P-value1CACNA1CSLC39A8ZFHX3LINC01414OTX2-AS1DPP6AUTS2GALNT7CADM2ACSS3FTO

Paper: PMC9203552
